Paper: PMC5288193
Source: Rummagene, which extracts columns of genes from supplementary tables. Genes are given as human symbols even where the study used another organism, and not in the table's order.

Column: oncotarget-07-53362-s003.xlsx-Sheet1-Gene
Caption: in Figure 5B. Notably, one group of genes with very strong negative correlations (≤-0.9, **Supplementary Table S2**)
Genes (9): BMPR1B CHRNA2 DPP4 GCNT1 HOMER2 KLK2 KLK3 MYBPC1 TRPM8

Column: oncotarget-07-53362-s002.xlsx-Sheet1-gene
Caption: the PZ and a significant negative correlation to radiomic features related to the TZ (**Supplementary Table S1**)
Genes (183): A2M ABCC4 ACADL ACP3 ACSM3 ADAMTS1 AFF3 AGR2 ALOX15B ANKH ANO7 ANPEP ANXA1 ANXA2R APOD AQP3 ARF1 ARG2 ARLN ATP6V0B ATP6V0E1 AZGP1 BMPR1B BNIP3 C19orf33 C7 CACNA1D CANX CCN1 CDK19 CFAP69 CHRNA2 CPE CPLX3 CRIP1 CSGALNACT1 CST1 CXADR CYB5A DPP4 DPT DYNLL1 EFEMP1 EFNA5 EGR1 EGR2 EIF3F ELAPOR1 ELK4 ELOVL5 ERG F3 FAM3B FLRT3 FMOD FN1 FOLH1 FOS GCNT1 GDF15 GDI2 GLYATL1 GOLM1 GREB1 GREM1 GUCY1A1 H2BC5 H3-3A HLA-C HMGCS2 HNRNPA1 HNRNPC HNRNPM HOMER2 HPGD HSD17B6 HSP90B1 IFT57 JCHAIN KLK2 KLK3 KRT14 KRT15 LCP1 LRRN1 LYZ MALT1 MBOAT2 MCCC2 MFAP4 MIPEP MME MMP23B MMP7 MSMB MYBPC1 NAMPT NCAPD3 NEFH NIPAL3 NPM1 NPY NTN4 NUDT11 OAZ1 OGN OR51E2 ORM2 PCP4 PDLIM5 PEBP4 PER3 PGC PI15 PLA2G2A PLA2G7 PLPP1 PMEPA1 POTEM PRPF8 PRR16 PSCA PSMB2 PTGDS RAB3B RBPMS RCN1 REPS2 RLN1 RNPS1 RPL10A RPL18 RPL28 RPL30 RPL35 RPL9 RPS5 SCD SEC11C SERINC5 SERPINA3 SFRP2 SFRP4 SLC12A2 SLC14A1 SLC16A1 SLC22A3 SLC2A12 SLC30A4 SLC38A11 SLC4A4 SNAI2 SNAP91 SPAG7 SPOCK1 SPON2 SPP1 SSR4 ST6GAL1 STEAP4 TARDBP TBPL1 TDRD1 TENM1 TMC5 TMEFF2 TMEM45B TMEM63A TMSB15A TPD52 TRIB1 TRPM8 TSPAN1 TSPAN8 TUSC3 UBE2J1 UGDH UPK3A UQCRQ ZNF146 ZNF350 ZNF385B ZNF615

Column: oncotarget-07-53362-s002.xlsx-significant-gene
Caption: the PZ and a significant negative correlation to radiomic features related to the TZ (**Supplementary Table S1**)
Genes (177): A2M ABCC4 ACADL ACP3 ACSM3 ADAMTS1 AFF3 AGR2 ALOX15B ANKH ANO7 ANPEP ANXA1 ANXA2R APOD AQP3 ARF1 ARG2 ARLN ATP6V0B AZGP1 BMPR1B BNIP3 C19orf33 C7 CACNA1D CANX CCN1 CDK19 CFAP69 CHRNA2 CPE CPLX3 CRIP1 CSGALNACT1 CYB5A DPP4 DPT EFEMP1 EFNA5 EGR1 EGR2 EIF3F ELAPOR1 ELK4 ELOVL5 ERG F3 FAM3B FLRT3 FMOD FN1 FOLH1 FOS GCNT1 GDF15 GDI2 GLYATL1 GOLM1 GREB1 GREM1 GUCY1A1 H2BC5 H3-3A HLA-C HMGCS2 HNRNPA1 HNRNPC HNRNPM HOMER2 HPGD HSD17B6 HSP90B1 IFT57 JCHAIN KLK2 KLK3 KRT14 KRT15 LCP1 LRRN1 LYZ MALT1 MBOAT2 MCCC2 MFAP4 MIPEP MME MMP23B MMP7 MSMB MYBPC1 NAMPT NCAPD3 NEFH NIPAL3 NPY NTN4 NUDT11 OAZ1 OGN OR51E2 ORM2 PCP4 PDLIM5 PEBP4 PER3 PGC PI15 PLA2G2A PLA2G7 PLPP1 PMEPA1 POTEM PRPF8 PRR16 PSCA PSMB2 PTGDS RAB3B RBPMS RCN1 REPS2 RLN1 RNPS1 RPL10A RPL18 RPL28 RPL30 RPL35 RPL9 RPS5 SCD SEC11C SERINC5 SERPINA3 SFRP2 SFRP4 SLC12A2 SLC14A1 SLC16A1 SLC22A3 SLC2A12 SLC30A4 SLC38A11 SLC4A4 SNAI2 SNAP91 SPAG7 SPOCK1 SPON2 SSR4 ST6GAL1 STEAP4 TARDBP TBPL1 TDRD1 TENM1 TMC5 TMEFF2 TMEM45B TMEM63A TMSB15A TPD52 TRIB1 TRPM8 TSPAN1 TSPAN8 TUSC3 UBE2J1 UGDH UPK3A UQCRQ ZNF146 ZNF350 ZNF385B ZNF615

Column: oncotarget-07-53362-s002.xlsx-significant_and_high_cor-gene
Caption: the PZ and a significant negative correlation to radiomic features related to the TZ (**Supplementary Table S1**)
Genes (55): ACP3 ACSM3 BMPR1B C19orf33 C7 CFAP69 CHRNA2 CRIP1 CSGALNACT1 DPP4 EFNA5 EIF3F ELAPOR1 ELOVL5 FAM3B FN1 GCNT1 GDI2 GLYATL1 GREB1 HLA-C HMGCS2 HOMER2 HPGD KLK2 KLK3 KRT15 MBOAT2 MFAP4 MIPEP NPY OAZ1 PDLIM5 PEBP4 PER3 PI15 PLA2G2A PLA2G7 PLPP1 RAB3B RCN1 RPL18 RPL28 RPS5 SEC11C SFRP2 SLC12A2 ST6GAL1 STEAP4 TMC5 TMSB15A TRPM8 UGDH UQCRQ ZNF615

Column: oncotarget-07-53362-s002.xlsx-corr_cutoff_0_85-gene; oncotarget-07-53362-s002.xlsx-Sheet5-gene
Caption: the PZ and a significant negative correlation to radiomic features related to the TZ (**Supplementary Table S1**)
Genes (27): ACP3 BMPR1B C7 CHRNA2 CRIP1 CSGALNACT1 DPP4 EIF3F ELOVL5 FAM3B FN1 GCNT1 GREB1 HMGCS2 HPGD MBOAT2 MFAP4 OAZ1 PLA2G7 RAB3B RPL18 RPS5 SLC12A2 ST6GAL1 STEAP4 TMC5 TRPM8
